Gene lists read by software from the paper's tables and supplementary files (Rummagene). Names were converted to human gene symbols, whatever the organism studied; row order is not kept.

Genes (5): NCBP2, PTBP1, RNF43, U2AF2, ZNRF3
Column: 12885_2025_Article_13874.nxml-Table_2-Type

Genes (965): AAR2, AARS2, ABCF1, ABT1, ACIN1, ADAR, ADAT1, AEN, AGFG1, AGO1, AGO2, AGO4, AIMP1, AIMP2, AKAP17A, AKAP8, AKAP8L, ALKBH1, ALYREF, ANGEL1, ANGEL2, APEX1, APTX, AQR, ARHGEF28, ASCC1, ASH1L, ATXN1, ATXN1L, ATXN2, ATXN2L, AZGP1, BAZ2A, BCDIN3D, BICC1, BMS1, BOP1, BRIX1, BUD13, BYSL, BZW2, C11orf68, CACTIN, CANX, CAPRIN1, CAPRIN2, CARS1, CARS2, CASC3, CAVIN1, CCAR1, CCAR2, CCDC59, CCDC86, CCNT1, CCNT2, CD2BP2, CDC5L, CDK5RAP1, CHERP, CHTOP, CIRBP, CLASRP, CLK1, CLK2, CLK3, CLK4, CLP1, CMSS1, CMTR1, CNOT1, CNOT10, CNOT11, CNOT2, CNOT3, CNOT4, CNOT6, CNOT8, CNOT9, CNP, CPEB3, CPSF1, CPSF2, CPSF3, CPSF4, CPSF6, CPSF7, CRNKL1, CSTF1, CSTF2, CSTF3, CTIF, CTU1, CTU2, CWC15, CWC25, CWC27, CWF19L1, CWF19L2, DALRD3, DAP3, DARS2, DAZAP1, DBR1, DCAF13, DCP1A, DCP1B, DCP2, DDX1, DDX10, DDX17, DDX19A, DDX20, DDX23, DDX27, DDX31, DDX39A, DDX39B, DDX41, DDX42, DDX46, DDX49, DDX50, DDX51, DDX52, DDX54, DDX55, DDX56, DDX59, DDX6, DEK, DENR, DGCR8, DHX15, DHX16, DHX29, DHX30, DHX33, DHX34, DHX35, DHX36, DHX37, DHX38, DHX40, DHX57, DHX8, DHX9, DIMT1, DIS3L2, DKC1, DNAAF2, DNAJC17, DNAJC21, DNMT1, DNTTIP2, DRG1, DRG2, DROSHA, DUS1L, DUS2, DUS3L, DUS4L, DUSP11, DXO, DYNC1H1, DYNLL1, DZIP3, EARS2, EBNA1BP2, EDC3, EDC4, EED, EEF1A2, EEF1AKMT2, EEF1D, EEF1E1, EEF2K, EFTUD2, EIF1AD, EIF2A, EIF2AK1, EIF2AK2, EIF2B1, EIF2B2, EIF2B3, EIF2B4, EIF2B5, EIF2D, EIF2S2, EIF2S3, EIF3B, EIF3D, EIF3E, EIF3G, EIF3H, EIF3K, EIF3M, EIF4A3, EIF4E2, EIF4ENIF1, EIF4G3, EIF5B, EIF6, ELAVL1, EMG1, ENDOV, ENOX2, EPRS1, ERAL1, ERI1, ERI2, ERI3, ESF1, ESS2, EWSR1, EXOSC1, EXOSC10, EXOSC2, EXOSC3, EXOSC4, EXOSC5, EXOSC7, EXOSC8, EXOSC9, EZH2, FARS2, FARSA, FARSB, FASTK, FASTKD1, FASTKD3, FASTKD4, FASTKD5, FBL, FBXO17, FIP1L1, FMR1, FTO, FTSJ1, FTSJ3, FUBP1, FUS, FXR1, FXR2, G3BP1, GAR1, GATC, GCFC2, GEMIN2, GEMIN4, GEMIN5, GEMIN6, GEMIN7, GEMIN8, GFM2, GLE1, GNL1, GNL2, GNL3, GNL3L, GPATCH1, GPATCH4, GPATCH8, GPKOW, GRWD1, GSPT2, GTF2F1, GTPBP1, GTPBP2, GTPBP3, GTPBP4, GUF1, HABP4, HARS1, HARS2, HEATR1, HELZ, HEXIM2, HNRNPA0, HNRNPA1, HNRNPA2B1, HNRNPA3, HNRNPAB, HNRNPC, HNRNPD, HNRNPH1, HNRNPH3, HNRNPL, HNRNPLL, HNRNPR, HNRNPU, HNRNPUL1, HNRNPUL2, HTATSF1, IARS1, IARS2, IGF2BP2, IGHMBP2, ILF2, ILF3, IMP4, INTS1, INTS11, INTS12, INTS3, INTS4, INTS5, INTS7, INTS8, INTS9, IPO11, IPO13, IPO5, IPO9, ISG20, ISG20L2, ISY1, KAT8, KHDRBS1, KHDRBS3, KHNYN, KHSRP, KIN, KPNB1, KRR1, LARP1, LARP1B, LARP4B, LARS1, LAS1L, LCMT2, LENG9, LRPPRC, LRRFIP2, LSG1, LSM1, LSM10, LSM12, LSM14A, LSM14B, LSM2, LSM3, LSM4, LSM5, LSM6, LSM7, LUC7L, LUC7L3, MAGOH, MAGOHB, MARF1, MARS2, MAZ, MBNL2, MCTS1, MECP2, MEPCE, METTL1, METTL25B, METTL2A, METTL2B, METTL3, METTL5, MEX3C, MEX3D, MIF4GD, MKRN1, MKRN2, MOV10, MPHOSPH10, MPHOSPH6, MRM1, MRM2, MRPL10, MRPL11, MRPL13, MRPL14, MRPL15, MRPL17, MRPL18, MRPL2, MRPL21, MRPL22, MRPL23, MRPL24, MRPL27, MRPL28, MRPL30, MRPL33, MRPL35, MRPL36, MRPL38, MRPL4, MRPL42, MRPL43, MRPL45, MRPL47, MRPL48, MRPL49, MRPL50, MRPL51, MRPL52, MRPL53, MRPL55, MRPL58, MRPL9, MRPS10, MRPS11, MRPS12, MRPS14, MRPS15, MRPS16, MRPS17, MRPS18A, MRPS21, MRPS23, MRPS24, MRPS25, MRPS27, MRPS30, MRPS33, MRPS34, MRPS5, MRPS7, MRPS9, MRRF, MRTO4, MSI1, MSI2, MSL3, MTERF4, MTFMT, MTG1, MTHFSD, MTIF2, MTIF3, MTPAP, MTREX, MTRF1, MTRF1L, MTRFR, MVP, N4BP1, NARS1, NAT10, NCBP2, NCBP3, NELFE, NGDN, NHP2, NIFK, NIP7, NKRF, NOA1, NOC2L, NOC3L, NOC4L, NOCT, NOL10, NOL11, NOL3, NOL6, NOL7, NOL8, NOL9, NOM1, NONO, NOP16, NOP2, NOP56, NOP58, NOP9, NPM1, NPM2, NPM3, NSA2, NSRP1, NSUN4, NSUN5, NSUN6, NUDT16L1, NUFIP1, NUFIP2, NUP153, NUP42, NUTF2, NXF1, NXT1, NXT2, PA2G4, PABPC1, PABPC1L, PABPC4, PABPN1, PAIP1, PAIP2, PAIP2B, PAN2, PAN3, PAPOLA, PARN, PARP1, PARP12, PARP4, PARS2, PCBP4, PCF11, PDCD11, PDCD4, PDCD7, PDE12, PEG10, PELO, PES1, PHAX, PHF5A, PHRF1, PIH1D1, PIN4, PINX1, PLD6, PLRG1, PNN, PNO1, PNPT1, POLDIP3, POLR2B, POLR2D, POLR2G, POLR2H, POLR2I, POLR2J, POLR2K, POLR2L, POLRMT, POP4, POP5, POP7, PPAN, PPARGC1A, PPIE, PPIH, PPIL3, PPP1R8, PPWD1, PQBP1, PRIM1, PRKDC, PRKRA, PRP4K, PRPF18, PRPF3, PRPF31, PRPF38A, PRPF38B, PRPF39, PRPF4, PRPF40A, PRPF6, PRR3, PSIP1, PSMA1, PSMA6, PSPC1, PTBP1, PTBP3, PTCD1, PTCD3, PTGES3, PTRH2, PTRHD1, PUF60, PUM3, PURB, PUS1, PUS7, PUSL1, PYM1, QRSL1, QTRT1, QTRT2, R3HCC1L, R3HDM1, R3HDM2, RAE1, RALY, RAMAC, RAN, RARS1, RARS2, RAVER1, RBBP6, RBFOX2, RBM10, RBM12, RBM14, RBM15, RBM15B, RBM17, RBM18, RBM19, RBM22, RBM23, RBM24, RBM25, RBM26, RBM27, RBM28, RBM3, RBM33, RBM38, RBM39, RBM4, RBM41, RBM42, RBM45, RBM48, RBM4B, RBM5, RBM6, RBM8A, RBMX, RBMX2, RBPMS2, RC3H1, RC3H2, RCL1, REPIN1, REXO1, REXO2, REXO4, RIOK1, RIOK2, RNASE1, RNASE4, RNASEH1, RNASEH2A, RNASEH2B, RNASEH2C, RNASEK, RNASET2, RNF113A, RNGTT, RNH1, RNMT, RNPS1, RO60, RP9, RPF1, RPF2, RPL14, RPL17, RPL18A, RPL22L1, RPL23, RPL23A, RPL26L1, RPL27, RPL27A, RPL28, RPL30, RPL35A, RPL36, RPL36A, RPL37, RPL37A, RPL38, RPL39, RPL39L, RPL6, RPL7, RPL7L1, RPL8, RPLP1, RPLP2, RPP21, RPP25, RPP30, RPP38, RPP40, RPS10, RPS15, RPS16, RPS19, RPS19BP1, RPS20, RPS21, RPS23, RPS27A, RPS28, RPS29, RPS3, RPS5, RPS7, RPSA, RPUSD1, RPUSD2, RPUSD3, RRP1, RRP12, RRP15, RRP1B, RRP36, RRP7A, RRP8, RRP9, RRS1, RSL1D1, RSRC1, RTCA, RTF1, RUVBL1, RUVBL2, SAFB, SAFB2, SAMD4B, SAMHD1, SARS2, SART1, SART3, SCAF1, SECISBP2, SETD1A, SETD1B, SF3A1, SF3A2, SF3A3, SF3B1, SF3B2, SF3B3, SF3B4, SF3B6, SFPQ, SFSWAP, SHQ1, SKIC2, SKIC8, SLBP, SLC4A1AP, SLIRP, SLTM, SLU7, SMAD2, SMAD3, SMAD5, SMG5, SMG7, SMG8, SMG9, SMN1, SMNDC1, SND1, SNRNP200, SNRNP25, SNRNP27, SNRNP35, SNRNP40, SNRNP48, SNRNP70, SNRPA, SNRPA1, SNRPB, SNRPB2, SNRPC, SNRPD1, SNRPD2, SNRPD3, SNRPE, SNRPF, SNRPG, SNU13, SNUPN, SNW1, SPATS2, SPATS2L, SPEN, SPOUT1, SRA1, SRBD1, SREK1, SRFBP1, SRP14, SRP19, SRP68, SRP72, SRP9, SRPK2, SRRM2, SRRT, SRSF1, SRSF10, SRSF11, SRSF2, SRSF9, SSB, STAU2, STN1, STRBP, SUB1, SUGP1, SUGP2, SUPT4H1, SUPT5H, SUPT6H, SUPV3L1, SURF6, SUZ12, SWT1, SYF2, SYMPK, TAF15, TARBP1, TARBP2, TARS2, TARS3, TBL3, TCERG1, TCOF1, TDRD3, TDRD7, TDRKH, TEFM, TENT2, TENT4A, TENT5A, TEP1, TFB2M, TFIP11, TGS1, THG1L, THOC1, THOC2, THOC3, THOC5, THOC6, THOC7, THUMPD1, THUMPD2, THUMPD3, TIA1, TIAL1, TLR3, TNPO1, TNPO2, TNPO3, TNRC6B, TOE1, TPR, TRA2A, TRA2B, TRIM25, TRIM56, TRIT1, TRMT1, TRMT10B, TRMT10C, TRMT112, TRMT13, TRMT1L, TRMT2A, TRMT2B, TRMT5, TRMT6, TRMT61A, TRMT61B, TRMU, TRNAU1AP, TRNT1, TRPT1, TSEN15, TSEN34, TSEN54, TSLIG3A, TSLIG3B, TSLIG3C, TSN, TSNAX, TSR1, TSR3, TUT1, TUT4, TXNL4A, TXNL4B, TYW1, TYW2, TYW3, U2AF1L4, U2AF2, U2SURP, UBA1, UBAP2, UBAP2L, UBTF, UHMK1, UNK, UPF1, UPF2, UPF3A, UPF3B, URB1, URB2, URM1, USB1, USP39, UTP11, UTP14A, UTP15, UTP18, UTP20, UTP23, UTP6, VARS1, VARS2, WARS1, WARS2, WDR12, WDR4, WDR43, WDR46, WDR5, WDR83, WRAP53, XAB2, XPO1, XPO4, XPO5, XPO6, XPOT, XRCC6, XRN2, YARS1, YARS2, YTHDC2, YTHDF1, ZC3H11A, ZC3H15, ZC3H18, ZC3H3, ZC3H4, ZC3H7A, ZC3HAV1, ZC3HC1, ZCCHC17, ZCCHC3, ZCCHC7, ZCCHC8, ZCCHC9, ZCRB1, ZFC3H1, ZFP36, ZFR, ZMAT2, ZMAT5, ZNF106, ZNF346, ZNF385A, ZNF473, ZNF579, ZNF598, ZNF622, ZNF638, ZNF768, ZNHIT6, ZRANB2, ZRSR2
Column: 12885_2025_13874_MOESM2_ESM.xls-971_DERBPs_in_TCGA_cohort-Additional_File_2

Genes (666): AARS1, AARSD1, ABCE1, ABCF1, ABT1, ACIN1, ACO1, ADAR, AFF1, AKAP8, ANG, ANGEL2, ANKHD1, APEX1, APTX, AQR, ASCC1, ATXN2, AZGP1, BARD1, BCLAF1, BOP1, BRCA1, BYSL, BZW2, C11orf68, C1QBP, CALR, CANX, CARHSP1, CASC3, CCDC59, CCDC86, CD2BP2, CDC5L, CDK5RAP1, CDK9, CEBPZ, CLK1, CLK2, CLK4, CLP1, CNOT1, CNOT2, CNOT3, CNOT6, CNOT8, CNP, CPEB3, CPSF1, CPSF4, CPSF6, CRNKL1, CSTF1, CSTF2, CSTF2T, CSTF3, CWF19L1, DALRD3, DAP3, DARS1, DARS2, DAZAP1, DBR1, DCP1A, DCP2, DDX1, DDX10, DDX18, DDX19B, DDX21, DDX23, DDX27, DDX41, DDX42, DDX46, DDX49, DDX50, DDX52, DDX54, DDX56, DEK, DENR, DHX15, DHX16, DHX29, DHX30, DHX35, DHX40, DHX57, DHX8, DHX9, DICER1, DKC1, DNMT1, DNMT3B, DNTTIP2, DRG1, DRG2, DUS4L, DUSP11, DYNC1H1, DYNLL1, DZIP3, EED, EEF1A2, EEF1B2, EEF1D, EEF1E1, EEF1G, EIF1, EIF1B, EIF2AK1, EIF2AK3, EIF2B1, EIF2B2, EIF2B4, EIF2B5, EIF2S1, EIF2S2, EIF2S3, EIF4A1, EIF4A2, EIF4A3, EIF4E, EIF4E2, EIF4ENIF1, EIF4G2, EIF4G3, EIF4H, EIF5, EIF5A, EIF5A2, EIF5B, ELAVL1, EMG1, ENDOG, EPRS1, ERAL1, ERN2, ESF1, ESS2, ETF1, EWSR1, EXO1, EXOSC10, EXOSC2, EXOSC4, EXOSC5, EXOSC7, EXOSC8, EXOSC9, EZH2, FARS2, FASTK, FASTKD1, FASTKD2, FASTKD3, FASTKD4, FASTKD5, FAU, FBL, FIP1L1, FMR1, FTSJ1, FTSJ3, FUBP1, FUBP3, FUS, FXR1, FXR2, G3BP1, GAPDH, GEMIN6, GNL2, GNL3, GPATCH1, GPATCH8, GPKOW, GRSF1, GRWD1, GSPT1, GTF2F1, GTPBP2, GTPBP4, GUF1, HARS1, HBS1L, HEATR1, HTATSF1, IARS1, IARS2, IFIT5, IGF2BP2, IGF2BP3, ILF2, ILF3, IMP4, INTS1, INTS12, INTS3, INTS5, INTS7, INTS8, IPO4, IPO7, IPO9, ISG20, ISG20L2, KARS1, KHDRBS1, KHDRBS3, KHSRP, KIN, KPNB1, LARP1, LARP7, LONP1, LRPPRC, LSG1, LSM1, LSM12, LSM14A, LSM2, LSM3, LSM4, LSM5, LSM7, LUC7L, MAGOH, MATR3, MAZ, MBNL2, MBNL3, MCTS1, METTL1, METTL2B, METTL3, METTL5, MKRN1, MKRN2, MPHOSPH10, MPHOSPH6, MRM2, MRPL11, MRPL13, MRPL15, MRPL17, MRPL18, MRPL22, MRPL23, MRPL24, MRPL3, MRPL33, MRPL34, MRPL4, MRPL42, MRPL48, MRPL49, MRPL58, MRPL9, MRPS10, MRPS11, MRPS12, MRPS14, MRPS16, MRPS17, MRPS18A, MRPS18B, MRPS22, MRPS27, MRPS28, MRPS30, MRPS33, MRPS35, MRPS7, MTG1, MTIF2, MTREX, MVP, NARS1, NARS2, NAT10, NCBP1, NCBP2, NFX1, NGDN, NOC3L, NOC4L, NOL11, NOL6, NOL7, NOL8, NOLC1, NONO, NPM1, NPM3, NSUN5, NSUN6, NUCLEOLIN, NUDT21, NUP153, NUP42, NUTF2, NXF1, NXT1, NXT2, OAS1, OAS3, PABPC1, PABPC3, PABPC4, PAIP1, PAPOLA, PAPOLG, PARN, PARP1, PARP12, PARP4, PCBP1, PCBP4, PCF11, PDCD11, PDCD4, PEG10, PELO, PES1, PIN4, PNO1, PNRC2, POLDIP3, POLR1E, POLR1G, POLR2B, POLR2D, POLR2F, POLR2G, POLR2H, POLR2J, POLR2J2, POLR2K, POLR2L, POLRMT, POP5, POP7, PPARGC1A, PPIE, PPIH, PPP1R10, PPP1R8, PPRC1, PPWD1, PQBP1, PRDX1, PRIM1, PRKDC, PRORP, PRP4K, PRPF18, PRPF19, PRPF3, PRPF31, PRPF4, PRPF40A, PRPF6, PSIP1, PSMA1, PSMA6, PTBP1, PTBP2, PTCD1, PTCD3, PTGES3, PTRH2, PUM1, PUM2, PUM3, PUS1, PUS7, PWP2, QKI, QRSL1, QTRT2, R3HDM1, RAE1, RALY, RAN, RARS1, RBM10, RBM12, RBM12B, RBM15, RBM15B, RBM19, RBM22, RBM26, RBM28, RBM3, RBM34, RBM38, RBM39, RBM4, RBM4B, RBM6, RBM8A, RBMS3, RBMX, RBMX2, RBPMS, RCL1, REPIN1, REXO2, REXO4, RIDA, RIOK2, RNASE1, RNASE4, RNASEH1, RNASEH2A, RNASEL, RNF113A, RNH1, RNMT, RNPS1, RO60, RPL10, RPL10A, RPL11, RPL12, RPL13A, RPL14, RPL15, RPL17, RPL18, RPL18A, RPL19, RPL22, RPL23, RPL23A, RPL24, RPL26L1, RPL27, RPL27A, RPL28, RPL29, RPL3, RPL30, RPL31, RPL32, RPL35, RPL35A, RPL36, RPL36A, RPL37, RPL38, RPL39, RPL39L, RPL4, RPL41, RPL5, RPL6, RPL7, RPL7A, RPL8, RPL9, RPLP0, RPLP1, RPLP2, RPP21, RPP30, RPP38, RPP40, RPS10, RPS11, RPS12, RPS13, RPS14, RPS15, RPS15A, RPS16, RPS17, RPS18, RPS19, RPS2, RPS20, RPS21, RPS23, RPS24, RPS25, RPS26, RPS27, RPS27A, RPS28, RPS29, RPS3, RPS3A, RPS4X, RPS5, RPS6, RPS7, RPS8, RPS9, RPSA, RRP12, RRP9, RRS1, RSRC1, RTF1, RUVBL1, RUVBL2, SAMD4A, SAP18, SART1, SART3, SERBP1, SF3A1, SF3A2, SF3A3, SF3B1, SF3B2, SF3B3, SF3B4, SF3B5, SHQ1, SIDT2, SKIC8, SLBP, SLC4A1AP, SMAD2, SMAD4, SMAD5, SMAD6, SMAD7, SMAD9, SMG5, SMG7, SMN1, SMNDC1, SND1, SNRPA, SNRPA1, SNRPB, SNRPB2, SNRPC, SNRPD1, SNRPD2, SNRPD3, SNRPE, SNRPF, SNRPG, SNRPN, SNU13, SNUPN, SNW1, SPATS2, SRBD1, SRP14, SRP19, SRP54, SRP72, SRP9, SRPK2, SRPRA, SRRM2, SSB, STAU1, STAU2, STRAP, SUB1, SUPT4H1, SUPT5H, SUPT6H, SUPV3L1, SUZ12, SYF2, SYNCRIP, TAF9, TARBP2, TARDBP, TARS1, TCERG1, TCOF1, TDRD7, TENT2, TENT5A, TEX13A, TFAM, TFB2M, TFIP11, TGS1, THOC2, THOC5, THOC6, THOC7, THUMPD2, TIAL1, TLR3, TNPO1, TPR, TRIT1, TRMT1, TRMT5, TRMU, TSEN2, TSEN34, TSLIG3A, TSN, TSNAX, TSR2, TST, TTF2, TUT4, TUT7, TXNL4A, TYW2, U2AF1, U2AF2, UBA52, UBAP2, UBAP2L, UBTF, UPF1, UPF2, UPF3A, UPF3B, URM1, USP39, UTP11, UTP14A, UTP14C, UTP18, UTP20, UTP6, VARS1, WARS1, WARS2, WDR12, WDR3, WDR43, WDR46, XPO1, XPO4, XPO6, XPOT, XRCC6, YARS1, YARS2, YBX1, YTHDF1, YTHDF2, YTHDF3, ZC3H11A, ZC3H12A, ZC3H13, ZC3H15, ZC3H3, ZC3HAV1, ZCCHC8, ZFP36, ZFP36L1, ZFP36L2, ZFR, ZGPAT, ZMAT5, ZNF239, ZNF473
Column: 12885_2025_13874_MOESM2_ESM.xls-671_DERBPs_in_LCI_cohort-Additional_File_2

Genes (246): AAR2, AGO2, AKAP8, ALYREF, APEX1, APTX, ATXN2, AZGP1, BAZ2A, BMS1, BRIX1, BUD13, BZW2, C11orf68, CAPRIN1, CCAR1, CCAR2, CCDC59, CNOT11, CNOT2, CNOT3, CNOT6, CNOT9, CPSF3, CPSF4, CPSF6, DBR1, DCP1A, DDX23, DDX27, DDX31, DDX42, DDX46, DDX50, DDX52, DDX55, DENR, DGCR8, DHX30, DHX34, DHX37, DHX9, DKC1, DNMT1, DROSHA, DYNC1H1, DYNLL1, EDC3, EED, EEF1E1, EFTUD2, EIF1AD, EIF2B1, EIF2B4, EIF2B5, EIF2S2, EIF2S3, EIF3B, EIF3D, EIF3M, EIF4A3, EIF4ENIF1, EIF5B, ELAVL1, ERAL1, EWSR1, EXOSC2, EXOSC3, EZH2, FARSA, FARSB, FASTKD4, FIP1L1, FTO, FUS, FXR1, GATC, GEMIN4, GTPBP1, GTPBP2, GTPBP3, GTPBP4, HNRNPA1, HNRNPA2B1, HNRNPA3, HNRNPD, HNRNPH3, HNRNPL, HNRNPLL, HNRNPU, IARS1, ILF3, INTS12, IPO5, ISY1, KHDRBS1, KHSRP, KPNB1, LARP1, LARP4B, LRPPRC, LSM14B, LUC7L, LUC7L3, METTL2A, METTL5, MEX3C, MEX3D, MKRN2, MRM2, MRPL30, MRPL42, MRPL50, MRPL53, MRPS23, MRTO4, MSI2, MTRFR, NAT10, NCBP2, NELFE, NIFK, NOA1, NOL10, NOL11, NOL3, NONO, NOP56, NOP58, NPM1, NPM3, NUTF2, NXF1, PA2G4, PABPC4, PAPOLA, PES1, POLDIP3, POLR2D, POP7, PPIH, PRIM1, PRKRA, PRP4K, PRPF3, PRPF38A, PRPF39, PRPF4, PRPF40A, PRR3, PSPC1, PTBP1, PTBP3, R3HDM1, RAE1, RALY, RAN, RAVER1, RBM12, RBM14, RBM15B, RBM17, RBM25, RBM26, RBM38, RBM39, RBMX, RCL1, REXO4, RIOK1, RNASE4, RNASEH2A, RNMT, RPL7L1, RPS21, RPS3, RPS5, RPS7, RRP8, RUVBL1, SAFB, SAMD4B, SART3, SF3A2, SF3B6, SFPQ, SFSWAP, SLBP, SMG9, SMNDC1, SNRNP200, SNRNP40, SNRPA, SNRPB, SNRPB2, SNRPD1, SNRPG, SNU13, SNW1, SPATS2, SPATS2L, SRP68, SRRT, SRSF9, SSB, STRBP, SUPT6H, SURF6, TARBP2, TCERG1, TCOF1, TEFM, THOC5, THOC6, THUMPD2, THUMPD3, TIA1, TNPO2, TPR, TRA2A, TRA2B, TRMT1, TRMT10B, TRMU, TSEN54, U2AF2, UBAP2, UBAP2L, UPF2, USP39, UTP18, UTP20, VARS1, WDR5, WRAP53, XPO1, XPO4, XPO5, XRCC6, YARS2, YTHDF1, ZCCHC7, ZCCHC8, ZFC3H1, ZMAT5, ZNF473
Column: 12885_2025_13874_MOESM2_ESM.xls-248_HPARBPs_in_TCGA_cohort-Additional_File_2

Genes (125): ACO1, ANG, AZGP1, BCLAF1, BZW2, CNOT6, CPSF6, DAZAP1, DDX42, DENR, DHX15, DHX57, DHX8, DYNC1H1, DYNLL1, EEF1E1, EIF4A1, EIF4E, EIF5B, ESF1, EWSR1, FARS2, FIP1L1, FUBP1, FXR1, GNL3, GPATCH1, GTPBP2, GTPBP4, HEATR1, IGF2BP2, IGF2BP3, ILF2, ILF3, INTS8, KHDRBS1, LSM7, MRPL3, MRPS33, NCBP2, NOL6, NPM1, NUCLEOLIN, NXT1, POLDIP3, POLR2B, POLR2H, PPARGC1A, PRPF19, PRPF3, PTBP1, PUS1, PUS7, RAN, RBM12, RBMX, RCL1, RIDA, RPL12, RPL14, RPL17, RPL22, RPL23A, RPL26L1, RPL27A, RPL31, RPL35, RPL35A, RPL36, RPL36A, RPL37, RPL38, RPL39, RPL4, RPL5, RPL6, RPL7, RPL7A, RPL8, RPL9, RPLP2, RPS10, RPS17, RPS18, RPS19, RPS2, RPS20, RPS24, RPS25, RPS3, RPS3A, RPS6, RPS8, RPSA, RUVBL1, SF3B4, SMAD7, SMN1, SND1, SNRPA, SNRPA1, SNRPB2, SNRPD1, SNRPD2, SNRPE, SNRPF, SNRPG, SRP72, SSB, SYNCRIP, TARDBP, TARS1, TCERG1, TCOF1, THUMPD2, TRMT1, TST, TTF2, U2AF2, UBAP2, UBAP2L, WDR43, YARS2, ZC3H11A, ZFR
Column: 12885_2025_13874_MOESM2_ESM.xls-126_HPARBPs_in_LCI_cohort-Additional_File_2

Genes (41): AZGP1, BZW2, CNOT6, CPSF6, DDX42, DENR, DYNC1H1, DYNLL1, EEF1E1, EIF5B, EWSR1, FIP1L1, FXR1, GTPBP2, GTPBP4, ILF3, KHDRBS1, NCBP2, NPM1, POLDIP3, PRPF3, PTBP1, RAN, RBM12, RBMX, RCL1, RPS3, RUVBL1, SNRPA, SNRPB2, SNRPD1, SNRPG, SSB, TCERG1, TCOF1, THUMPD2, TRMT1, U2AF2, UBAP2, UBAP2L, YARS2
Column: 12885_2025_13874_MOESM2_ESM.xls-42_Common_HPARBPs-Additional_File_2

Genes (1334): A1CF, A2M, AARS1, ABAT, ABCB10, ABCC1, ABCC6, ABCD3, ABCF1, ABHD18, ABI1, ABL2, ABTB2, ACAA1, ACACA, ACADM, ACAT2, ACBD4, ACIN1, ACLY, ACOX1, ACSF3, ACSL3, ACSL4, ACSM1, ACSS2, ACSS3, ADAM17, ADAM9, ADGRG6, ADIPOR2, ADK, ADNP, AFF1, AFF4, AFG2A, AFMID, AGAP1, AGAP3, AGFG1, AGFG2, AGPS, AGRN, AHSG, AJUBA, AK3, AK4, AK6, AKAP1, AKAP10, AKAP11, AKAP8, AKAP8L, AKR1C1, ALB, ALDH18A1, ALDH3A2, ALDH7A1, ALG8, AMBRA1, AMD1, AMFR, ANAPC10, ANAPC5, ANAPC7, ANKFY1, ANKHD1, ANKHD1-EIF4EBP3, ANKRD11, ANKRD17, ANP32A, ANPEP, ANXA4, ANXA5, ANXA9, AP1G1, AP2A2, AP3S2, API5, APOB, APOH, APOL1, APPBP2, ARAP1, ARFGAP3, ARFGEF2, ARGLU1, ARHGAP18, ARHGAP35, ARHGAP5, ARHGEF1, ARHGEF10L, ARHGEF18, ARID1A, ARID2, ARID3A, ARID4B, ARIH1, ARIH2, ASB16, ASGR2, ASH1L, ASPSCR1, ASXL1, ATAD2, ATAD3A, ATAD3B, ATAD5, ATF2, ATF7IP2, ATIC, ATL2, ATP11A, ATP2A2, ATP5F1A, ATP6V1C2, ATP7B, ATRX, ATXN2, ATXN2L, ATXN7L1, AUH, AXIN1, B4GALT5, BANP, BAZ1A, BBX, BCAM, BCAR1, BCL2L1, BCL2L2-PABPN1, BIRC6, BLTP3A, BMPR1A, BMPR2, BPIFB2, BRCC3, BRIP1, BRK1, BRWD3, BSDC1, BTBD2, BTF3L4, BUB1B, BUD23, BYSL, C11orf58, C14orf119, C14orf93, C1QTNF3, C20orf96, C2orf72, C3, C5orf24, C6orf62, CA5A, CAB39, CABIN1, CABLES1, CAD, CADM1, CALM2, CAMK2N1, CANX, CAPRIN1, CAPZA1, CARD10, CARHSP1, CBFA2T2, CBFB, CBX1, CBX3, CCAR1, CCDC142, CCDC88A, CCNB1, CCNY, CCNYL1, CCT3, CCT8, CD276, CD2AP, CD46, CD74, CDC14B, CDC42BPA, CDC42SE2, CDC6, CDC7, CDK12, CDK17, CDK19, CDK5RAP2, CDK6, CDKL1, CDS2, CEACAM1, CELF1, CENATAC, CEP20, CEP250, CEP43, CERK, CERS4, CFDP1, CFI, CFL1, CFLAR, CHAF1A, CHCHD6, CHD1L, CHD4, CHD6, CHD8, CHD9, CHEK1, CHEK2, CHIC2, CHLSN, CHN2, CHPT1, CKAP5, CLASP1, CLASP2, CLCC1, CLDN20, CLK1, CLNS1A, CLOCK, CLSTN3, CLTC, CMIP, CNBP, CNN2, CNN3, CNNM2, CNOT1, CNOT11, CNOT6, COBLL1, COG3, COL18A1, COL27A1, COMT, COP1, COPE, COQ4, CPNE1, CPSF6, CPT1A, CRCP, CRK, CRTC1, CRYL1, CRYZL1, CS, CSE1L, CSNK1A1, CSNK2A1, CST3, CTBP1, CTCF, CTDSPL, CTDSPL2, CTNND1, CTSA, CTSB, CTTN, CUL3, CUX1, CYB5B, CYB5R3, CYP20A1, D2HGDH, DAD1, DAG1, DAP3, DAZAP1, DCAF8, DCDC2, DCP2, DCTN5, DDB2, DDI2, DDT, DDX46, DENND4C, DENND5B, DENND6A, DENR, DGUOK, DHRS3, DHX15, DHX9, DIDO1, DIP2B, DIP2C, DLC1, DLG1, DLG5, DMTN, DNA2, DNAAF9, DNAH17, DNAJC11, DNAJC5, DNM2, DNMT1, DOT1L, DPH7, DPY30, DRG2, DSN1, DUSP16, E2F3, EARS2, EBP, ECH1, ECHDC1, ECT2, EDA, EEF1AKMT2, EEF2K, EEFSEC, EFTUD2, EGFL8, EGLN1, EGR1, EHBP1, EIF2AK2, EIF2AK3, EIF3K, EIF3L, EIF4B, EIF4G3, EIF4H, EIF6, EIPR1, ELF1, ELMOD3, ELOVL5, ELOVL6, ELP2, ELP5, EMC8, EML4, EMP2, ENDOV, ENOSF1, ENPP1, ENTPD2, EP300, EPC2, EPN2, EPS8L2, ERBB3, ERLEC1, ERV3-1, ESF1, ESPN, ETS2, ETV4, EVA1A, EVI5, EXO1, EXOC3L4, EXOC4, EXOC6, EXOC6B, EXT1, F2, FAF1, FAF2, FAM120B, FAM162A, FAM169A, FAM171A1, FAM193A, FAM222B, FANCA, FARP1, FARP2, FARS2, FBRS, FBXO11, FBXO17, FBXO31, FBXO36, FBXO46, FBXW11, FBXW7, FCGRT, FCHSD2, FGL1, FKBP10, FKBP3, FLNA, FLNB, FMNL2, FN1, FNBP4, FNDC3B, FNIP1, FOXK2, FOXN3, FOXO1, FOXO3, FOXP1, FOXRED2, FRAS1, FREM1, FUS, FXR2, G2E3, GALM, GANAB, GATAD2A, GBF1, GCFC2, GDF15, GDI2, GEMIN2, GEMIN7, GET4, GGT7, GIGYF2, GK, GLDC, GLG1, GLO1, GLRX3, GLS, GLUD1, GMDS, GNA12, GNB1, GNG7, GNPAT, GNRHR, GOLGA3, GOLGA4, GOLPH3, GORASP2, GOSR1, GPATCH8, GPBP1, GPBP1L1, GPC3, GPR107, GPR157, GPR75-ASB3, GPT2, GRB2, GRK2, GRTP1, GSE1, GSPT1, GSR, GTF2I, GTF2IRD1, GTF3C2, GTPBP3, GUSB, H2AZ2, HABP4, HADHA, HADHB, HAPSTR1, HDLBP, HEATR5A, HECTD1, HELLS, HELZ, HEPACAM, HERPUD1, HGD, HGSNAT, HIBADH, HIBCH, HIPK2, HIPK3, HIRA, HIVEP2, HLA-C, HLF, HM13, HMBOX1, HNF4A, HNMT, HNRNPC, HNRNPH1, HNRNPL, HNRNPLL, HNRNPR, HOOK3, HP1BP3, HPN, HS2ST1, HSD17B12, HSPD1, HYOU1, IARS1, IFNAR2, IFT54, IGDCC3, IGF2, IGF2BP1, IGF2BP2, IGF2BP3, ILF3, ILRUN, IMMP2L, ING5, INSR, INTS11, INTS6, INTU, IP6K1, IP6K2, IPO7, IQCB1, IQGAP2, IQSEC1, ISYNA1, ITCH, ITGAV, ITGB5, ITIH2, ITPA, ITPK1, ITPR2, JMJD1C, JPT1, JUP, KANK1, KANSL1, KANSL2, KAT8, KCMF1, KCNC3, KCNJ9, KDELR2, KDM1A, KDM2A, KDM3A, KDM4A, KDM5A, KDM5B, KDM5C, KDM7A, KHDRBS1, KIAA1217, KIAA1958, KLC1, KLHDC10, KLHDC4, KLHL14, KLHL22, KLHL42, KLHL8, KMT2B, KMT2E, KMT5B, KNOP1, KPNA1, KPNB1, KTN1, KYAT1, L3MBTL4, LAMA5, LAP3, LARP1, LARP4, LATS1, LCOR, LDLR, LGR4, LIMD1, LIMK2, LIMS1, LIN28B, LIN54, LMAN2L, LONP1, LPCAT3, LPIN2, LPP, LRIG2, LRMDA, LRP5, LRP6, LRPPRC, LRRC20, LRRC3, LRRC47, LRRC59, LRRC8D, LSM14A, LSM2, LUC7L2, LUC7L3, MACF1, MACROD1, MAEA, MAGI1, MAGI2, MAGI3, MAP2K1, MAP3K1, MAP3K13, MAP3K2, MAP4, MAP4K3, MAP4K4, MAPK1, MAPK14, MARCHF6, MARK3, MATR3, MAU2, MAVS, MBD5, MBNL1, MBTD1, MBTPS1, MCF2L, MCM3AP, MCU, MDM2, MDM4, MED1, MED13, MED15, MEMO1, MFN1, MFSD11, MGAT5, MGRN1, MIA2, MIB1, MICU1, MICU3, MKLN1, MLH1, MLLT10, MLXIPL, MMACHC, MNAT1, MOGAT3, MORC2, MORF4L1, MPV17, MPV17L, MRPL45, MRPL49, MSH2, MSH6, MSI2, MSL2, MTA3, MTDH, MTHFD1, MTMR12, MTSS1, MYO19, MYO1B, MYO1E, NAA15, NAA20, NACC2, NAP1L1, NARS2, NASP, NBAS, NBEAL1, NCAPD2, NCAPG, NCKIPSD, NCOA2, NCOA3, NCOA6, NCOR1, NCSTN, NDE1, NDST1, NDUFA11, NDUFB1, NDUFS1, NDUFV2, NECTIN2, NEDD4L, NEDD8-MDP1, NF1, NFAT5, NFATC2IP, NFATC3, NFE2L2, NFIA, NFS1, NGLY1, NHSL1, NINL, NKD1, NKRF, NKTR, NME2, NMT1, NOL4L, NOP16, NOP58, NPAS2, NPEPPS, NPLOC4, NPM1, NPTXR, NR2F6, NR6A1, NRIP1, NSD2, NSD3, NSRP1, NSUN2, NT5C3B, NUCKS1, NUDC, NUFIP2, NUP155, NUP160, NUP42, NUP43, NUP54, NUP98, OGT, OLA1, ORC2, ORC5, OS9, OXR1, P4HA1, PABIR2, PACSIN2, PAFAH1B1, PAICS, PAK2, PALB2, PAN3, PANK2, PARD3, PARD6B, PARN, PAWR, PBX3, PCBP2, PCGF3, PCGF5, PCK2, PCLAF, PCMT1, PCSK6, PDCD5, PDCD6IP, PDE8A, PDIA6, PDS5A, PDS5B, PDXK, PEBP1, PECR, PET117, PGM1, PHACTR4, PHAF1, PHF10, PHF14, PHF20, PHF3, PHKA2, PHKB, PHOSPHO2-KLHL23, PHRF1, PHYHIPL, PIEZO1, PIGL, PIGM, PIP4K2A, PIP4K2B, PIP5K1A, PKM, PKN2, PKNOX1, PKP4, PLBD2, PLCB1, PLCG1, PLCXD1, PLD1, PLEKHA5, PLEKHA7, PLIN2, PMF1-BGLAP, PNN, POFUT1, POLG2, POLH, POLQ, POLR3E, POLRMT, POM121, POMZP3, POR, POU2F1, PPARA, PPAT, PPIG, PPIL2, PPM1H, PPP1R12C, PPP1R37, PPP2R1B, PPP3CC, PPP4R2, PPP4R3A, PPP4R3B, PPP6R2, PPP6R3, PRAG1, PRCC, PRH1, PRICKLE3, PRIMPOL, PRKCA, PRKCZ, PRKRA, PRMT7, PROC, PROCA1, PRODH2, PRORP, PRPF40A, PRPSAP1, PRSS48, PSMA6, PSMB5, PSMD12, PSME4, PSPC1, PTBP1, PTBP3, PTCD3, PTCHD4, PTEN, PTGES3, PTK2, PTK7, PTPN4, PTPN9, PTPRG, PTPRH, PTPRN2, PTRH2, PTTG1IP, PUM1, PUM2, PUS1, PUS10, PWP1, PYM1, QDPR, QKI, QPCTL, QPRT, QRICH1, QSER1, R3HDM1, R3HDM2, R3HDM4, RAB10, RAB11FIP3, RAB1A, RAB3GAP1, RAB5C, RAB6A, RABEP2, RABEPK, RABGEF1, RAD23B, RAD51B, RAD54L, RAI14, RALGAPA1, RALGAPB, RALY, RANBP9, RANGAP1, RARS2, RASA2, RASGRF2, RB1CC1, RBBP4, RBCK1, RBFOX2, RBL1, RBL2, RBM14-RBM4, RBM26, RBM39, RBM5, RBM6, RBMS1, RBP4, RBPMS, RBSN, RBX1, RCC1, RCOR1, RELN, RER1, RERE, RFFL, RFWD3, RFX7, RGS12, RHBG, RIF1, RILPL1, RINT1, RIPK1, RMND1, RNF114, RNF123, RNF145, RNF149, RNF213, RNF31, RNF34, RNF43, ROBO1, ROCK2, RP2, RPA3, RPE, RPL22, RPL7L1, RPN2, RPRD1A, RPS10, RPS10-NUDT3, RPS15A, RPS19, RPS29, RPS6KA1, RPS6KA3, RPS6KB1, RPS9, RRBP1, RREB1, RSBN1L, RSF1, RSL1D1, RSPRY1, RTN4RL2, RUNDC1, RUNX2, SACK1D, SAE1, SAFB2, SANBR, SAP130, SAR1A, SARNP, SCAF8, SCAMP4, SCAP, SCARB1, SCD, SCRN1, SDC2, SDHAF2, SDHAF3, SEC13, SEC14L1, SEC23A, SEC31A, SEMA4G, SENP6, SEPTIN10, SEPTIN2, SEPTIN7, SEPTIN9, SERGEF, SERINC5, SERPINA1, SERPINF2, SETD2, SF3B3, SFI1, SFSWAP, SFXN2, SH2B1, SH3BP2, SH3BP4, SH3D19, SH3PXD2A, SHANK2, SHARPIN, SHB, SHCBP1, SHLD2, SHPK, SIL1, SIPA1L1, SIRAL2, SKA2, SKI, SLAIN2, SLC11A2, SLC13A3, SLC1A5, SLC22A3, SLC25A16, SLC25A33, SLC29A4, SLC2A14, SLC30A6, SLC35D2, SLC35F5, SLC38A10, SLC39A11, SLC39A14, SLC39A9, SLC3A2, SLC47A1, SLC5A6, SLC7A6, SLF2, SLMAP, SMAD5, SMARCAD1, SMARCC1, SMC5, SMG6, SMIM14, SMO, SMPD4, SMYD3, SNRPN, SNTB1, SNX25, SNX6, SOBP, SOCS7, SOD2, SORBS1, SORL1, SORT1, SOS1, SOX5, SPAG9, SPATS2, SPATS2L, SPECC1L, SPEN, SPG7, SPIDR, SPINDOC, SPNS1, SPOP, SPRED2, SPRYD4, SPTBN1, SQSTM1, SRCAP, SREBF1, SREBF2, SRP54, SRP68, SRP9, SRPK1, SRPK2, SRSF10, SRSF11, SRSF4, SS18L1, ST3GAL2, ST3GAL6, ST7, STAG1, STAG2, STAM, STARD13, STARD7, STAT5B, STAU1, STIM1, STK25, STK38, STK39, STK4, STRN3, STT3A, STX5, STX8, SUCLG2, SUMO2, SUOX, SUPT6H, SUZ12, SYMPK, TAF15, TAF4, TAOK1, TAPBP, TASOR2, TATDN2, TAX1BP1, TBC1D14, TBC1D16, TBC1D22A, TBC1D23, TBC1D4, TBC1D5, TBC1D8, TBCD, TBL1X, TBL1XR1, TCF12, TCF7L2, TCFL5, TEAD1, TEAD4, TECR, TEFM, TEKTIP1, TENT4B, TERF2, TET1, TEX2, TEX52, TF, TFB1M, TFDP2, TFPI, TGFBR2, TGFBR3, TGIF2-RAB5IF, TGOLN2, THAP3, TIA1, TICRR, TIMM50, TJP2, TK1, TLE1, TLK1, TLK2, TM9SF4, TMEM106A, TMEM123, TMEM135, TMEM14B, TMEM14C, TMEM164, TMEM165, TMEM170A, TMEM230, TMEM41B, TMEM91, TMEM97, TMT1A, TNFRSF10B, TNRC18, TNRC6A, TNS3, TOMM40, TOP2A, TOX3, TPD52L2, TPRN, TRABD, TRAM1, TRAP1, TRIB3, TRIM24, TRIM26, TRIM27, TRIM71, TRIO, TRIP12, TRMT11, TRNAU1AP, TRPC4AP, TRRAP, TSLIG1, TSPAN14, TSPAN9, TTC28, TTC39B, TTC9C, TUBB6, TULP4, TUT4, TVP23C-CDRT4, TXN, TXNDC11, U2AF2, UBA1, UBAP1, UBAP2, UBE2B, UBE2D2, UBE2E3, UBE2G1, UBE2G2, UBE2K, UBE2R2, UBE2V2, UBE2Z, UBE3A, UBE3D, UBFD1, UBR5, UBXN2A, UBXN4, UCHL5, UCK2, UEVLD, UGDH, UGGT1, UGGT2, UGP2, UNK, UPF3A, UQCC1, UQCRC2, URGCP, URI1, USO1, USP13, USP14, USP31, USP34, USP39, USP42, USP47, USP53, USP7, UTP20, UTRN, VAV2, VEZT, VKORC1L1, VPS54, WAC, WDR12, WDR20, WDR33, WDR4, WDR45B, WDR59, WDR6, WDR73, WIPF2, WNK2, WWC2, WWOX, WWTR1, XIAP, XPO1, XRCC6, XRN2, XXYLT1, XYLB, YAP1, YIPF4, YJU2B, YTHDF3, YWHAE, ZBED1, ZBED4, ZBTB20, ZC3H15, ZC3H7A, ZC4H2, ZCCHC14, ZCCHC17, ZCCHC7, ZCCHC8, ZFAND2A, ZFAND3, ZFAND6, ZFHX3, ZFPM1, ZFR, ZGPAT, ZHX2, ZIM2, ZMIZ1, ZMYM1, ZMYM4, ZMYND8, ZNF101, ZNF121, ZNF133, ZNF138, ZNF146, ZNF148, ZNF3, ZNF346, ZNF43, ZNF44, ZNF444, ZNF493, ZNF512, ZNF518A, ZNF552, ZNF587B, ZNF605, ZNF609, ZNF614, ZNF627, ZNF638, ZNF639, ZNF644, ZNF652, ZNF670, ZNF684, ZNF714, ZNF721, ZNF789, ZNF8, ZNF91, ZNRF1, ZNRF3, ZRANB1
Column: 12885_2025_13874_MOESM3_ESM.xls-Target_gene_lists-Additional_File_3

Paper: PMC12012940 (part 1 of 2)
